Gene lists read by software from the paper's tables and supplementary files (Rummagene). Names were converted to human gene symbols, whatever the organism studied; row order is not kept.

Genes (95): ADH4 ADISSP AHSA1 ANXA10 APIP ATIC ATP1B3 BCL10 BRD8 C8B CBX1 CCNB1 CCT3 CCT7 CDK1 CES3 CFHR3 CFHR4 CHORDC1 CLIC1 COMMD3 DDX56 DTYMK DUSP12 EIF2B5 EIF4A3 ELOVL1 ERCC1 ERI3 ETV5 FAIM FANCL GNL2 GPATCH4 GYS2 H2AZ1 HDAC2 HEXB HILPDA HM13 HMGA1 ILF2 ISY1 ITGB1BP1 JPT1 KIFC1 KPNA2 LARS1 LCAT LYSET MARCKSL1 MCM7 MED10 MED8 METTL5 MITD1 MPV17 MRTO4 MTARC2 NAP1L4 NCBP2 NEU1 NHERF1 NOP58 NUP37 NUP85 PAIP1 PHC2 PLOD2 POLR2G PPP2R1A PSMD13 PTTG1 RARS1 RCL1 RNF8 RPUSD3 RTN3 SF3A3 SF3B4 SMS SNRPA SNRPD1 SPP1 TARS1 TIMM23 TMEM106C TMEM147 UCK2 UPB1 UPF3B USP39 VPS26A VPS72 YIF1B
Column: 12920_2024_1871_MOESM2_ESM.docx-0-Gene_Name

Paper: PMC11040759
